Paper: PMC8616374
Gene lists read by software from the paper's tables and supplementary files (Rummagene). Names were converted to human gene symbols, whatever the organism studied; row order is not kept.

Column: cells-10-02819.nxml--Gene
Caption: Beta-actin; miR122; miR148a; miR194; U6 RNA were purchased from Genwez (South Plainfield, NJ, USA) (**Table 1**)  Sequence of primers used in RT-PCRFOXA1R:FOXA2SOX17FGF2BMP4HGFFGF4EGFTGF-βALBAFPCK19HHEXHLXProx1C/EBPαHNF-4αPECAM1 (CD31)EpCAMSOX2OCT4NanogWnt1RWnt2Wnt3aWnt7bWnt10bTUBB3RUNX1ACTA2GATA6GATA4PAX6TERTc-MycB-Actin
Genes (22): ACTA2, AFP, ALB, BMP4, EGF, FGF2, FGF4, FOXA1, FOXA2, GATA4, GATA6, HGF, HHEX, HLX, KRT19, MYC, PAX6, POU5F1, RUNX1, SOX17, TERT, TUBB3
